Paper: PMC9279438
Gene lists read by software from the paper's tables and supplementary files (Rummagene). Names were converted to human gene symbols, whatever the organism studied; row order is not kept.

Column: 41598_2022_16282_MOESM2_ESM.xlsx-Case_Con-Unnamed_1
Caption: Supplementary Information 2
Genes (306): PTPRJ, PEBP1, GNA13, TUBA1C, PMEL, ARHGDIA, RPLP1, GPX3, DCTN2, C8B, SERPINA10, RBP4, DBN1, ADAM17, IGF2, CLTA, MME, NME2, GDI2, GNAI2, MYH9, GP1BA, SLC44A2, DPT, LAT2, AFM, KDM3A, GNA15, ITGAL, PSME1, EVI2B, ABCF1, HSP90AA1, PFN1, RAP1B, PPP4C, EHD4, HS6ST3, COPB1, CAPZA1, CLSTN1, TCL1A, APOA1, RAB5C, YWHAB, HMGB1, APLP2, SPARC, IL7R, RPL12, ANXA5, LILRB1, CPB2, CNP, RP2, NPM1, COPA, NUCLEOLIN, SH3BGRL3, HNRNPC, EIF3G, F2, SERPINC1, BCCIP, EPB41, CRP, GPX1, CARHSP1, FKBP5, ARHGDIB, LCP1, CALM3, SET, PROS1, CAMP, SCG2, FETUB, EZR, RPS3A, GNB4, YWHAG, LYZ, ATG3, UBASH3B, VASN, SERPINF1, MMRN1, EIF5B, MAPRE1, CNDP1, STX4, MYL6, USO1, RALY, ATP1B3, HPR, CD72, SERPINA4, EEF1G, C3, APCS, SERPINB1, BASP1, PLXDC2, RPL13A, ABI1, F12, CETP, PGAM1, HUWE1, HSP90AB1, NCKAP1L, OSTF1, C3orf85, H2BC18, CLEC4M, NASP, RPS3, YWHAQ, TGFB1, ITPK1, COL6A1, MGP, PLG, NAP1L1, CD99, RPL26, RPL30, RAB10, LYN, SERPIND1, RPL35, CFHR1, ARF3, STMN1, SPTB, SLC43A3, ANP32E, EEF1B2, RCSD1, EIF3E, HGFAC, RBBP4, RPS19, THBS1, CYFIP1, ALB, PACSIN2, CDC42, SRSF6, FCER1G, RPS2, DCTN1, ATRN, HLA-A, RASAL3, NCAN, GAPDH, RAP2B, LCAT, HNRNPUL2, CLIC1, LIMD2, TTR, ITIH4, CILP, H3-3A, RAB7A, CFL1, H4C1, LOC102724971, ELFN2, FGB, ZG16B, PTMA, SOD3, GPLD1, GYPC, GDI1, HCLS1, PALM, LTBP1, NAP1L4, COL18A1, HSPB1, PROZ, PRDX1, ITGB1, ITGA4, HSPA8, CD81, CCT6A, GSN, AHSG, C1QC, FGFBP2, SAFB, H2AC20, KLKB1, PGLYRP2, C1orf56, MAN1B1, TPI1, BANF1, PPP2R1A, PSMA1, TMSB10, TAGLN2, PLXNB2, TUBB, TOR3A, COMP, APOL1, MATR3, PLXDC1, ACTB, C4A, TUBB4B, ANP32B, ADAMTS13, VNN1, MGAT5, ENO1, CLEC11A, EIF3CL, FGG, TPM4, DR1, STIP1, MYL12B, CD47, FCN2, CBX3, S100A4, KRT16, HLA-DQB1, CD38, THBS4, ENG, C8A, SAA1, HLA-DRA, MSN, NDRG1, HMGB2, ADA, ARHGAP45, STXBP3, CRTAC1, IGFBP3, GRB2, NELL2, ADGRE2, LGALS1, ARHGAP35, RANBP1, MAN2A2, PGK1, HLA-DRB1, PPP3CA, SPN, PFDN2, PTGES3, HNRNPU, RPL4, YWHAZ, MARCKSL1, F11, HMGN5, PTPRC, EVL, PTPN6, APOA5, F13B, HDGF, FCGBP, C4B, ANXA6, TPM1, PCNA, SH3BGRL, PPIA, APOA2, ASPN, OVGP1, YWHAE, CD9, CCT3, CLEC3B, FN1, DAG1, CRISP3, TF, CDH13, DCD, QSOX2, PON1, RPLP2, IGFALS, YWHAH, ATP2B4, CCM2, CDHR2, ACIN1, SNED1, PROC
